Paper: PMC4300495 (part 3 of 6)
Gene lists read by software from the paper's tables and supplementary files (Rummagene). Names were converted to human gene symbols, whatever the organism studied; row order is not kept.

Column: msb0010-0774-sd22.xlsx-Clusters-Unnamed_2
Genes (789): A2M, AARS1, ABCD2, ABCF1, ABCG8, ABHD16A, ABL2, ACADSB, ACOT13, ACTL6A, ACTN2, ACVR1B, ACY1, ADAM2, ADAM22, ADCY5, ADGRL2, ADORA2A, ADRA1D, ADRA2C, AGPS, AGR3, AGTRAP, AHCYL2, AK5, AKAP1, AKR7A3, ALDOC, AMIGO2, AMPH, ANKRD55, ANXA3, ANXA8L1, AOX1, AP1G1, AP4B1, APEX1, APOA2, ARFGAP1, ARFGEF2, ARG1, ARHGAP4, ARL2, ARL6IP5, ARTN, ASIC1, ASMTL, ATF5, ATG2A, ATL2, ATP2B3, ATP5F1D, ATP6AP1, ATP6AP2, ATP6V0A4, ATP7A, AVPR1B, AZU1, BAIAP3, BAK1, BCKDK, BDKRB2, BEX1, BNIP3L, BSN, BTAF1, BTBD10, BZW2, C1GALT1, C1QA, C2CD5, C3, C4B, C4BPA, C6, C8G, CA4, CAB39, CABP4, CACNA1A, CACNA1B, CALB1, CAND2, CCDC158, CCDC85A, CCKAR, CCL17, CCL19, CCL20, CCL21, CCL22, CCL8, CCNI, CCNL2, CCNT2, CCR3, CD101, CD200R1, CD209, CD59, CD6, CD63, CD80, CDC42EP4, CDH13, CDH15, CDH18, CDH23, CDHR1, CDIPT, CDK14, CDK20, CDK5, CDK7, CDK8, CELF1, CEMIP, CENPC, CENPQ, CENPT, CEP19, CEP97, CETP, CFH, CFHR1, CHCHD4, CHML, CHN2, CHRD, CHRNA7, CHRND, CHST12, CIAO2B, CINP, CLASP1, CLDN5, CLDN7, CLIC2, CLK4, CLSTN1, CMTM6, CNEP1R1, CNGB1, CNP, COG2, COG7, COL17A1, COL1A1, COL5A1, COL6A1, COLQ, COPA, COQ6, COTL1, COX15, COX6B1, CPT2, CR2, CREB3, CRELD2, CRHR2, CRLF1, CRYAB, CSF2RA, CSH2, CSNK2A2, CSPG5, CST3, CST6, CSTF2T, CTNNA1, CTSH, CTSL, CTSS, CTU1, CX3CL1, CXCL1, CXCL10, CXCL6, CXCR2, CYC1, CYP2C19, CYTIP, DAGLB, DAZL, DCBLD2, DDT, DFFA, DGKH, DIO2, DIPK1B, DISP3, DKK1, DLK1, DLX5, DMTN, DMXL1, DMXL2, DNASE1, DNTTIP1, DOCK10, DPM2, DPYSL2, DRD4, DSC1, DUSP23, DUSP4, DYDC2, DYNC2H1, EBI3, EBPL, ECT2, EDAR, EFHC1, EFHD1, EFNB3, EGLN1, EHD4, EHF, EIF2B2, EIF2B3, EIF4A2, EIF4E2, ELMOD1, ELOF1, ELP3, EMC8, EMILIN2, ENO3, ENSA, EPB42, EPHB6, EPM2AIP1, EPS15L1, ERGIC1, ERI1, ERVW-1, ESM1, ESS2, EXOSC10, EXT1, F12, F7, FAABTP, FAAH, FABP3, FABP9, FADS1, FAM161A, FAT1, FBLN5, FBXL12, FBXL19, FBXO38, FCN2, FDX1, FECH, FEZ1, FGF13, FGF19, FGF9, FIZ1, FLACC1, FLNB, FLNC, FN3KRP, FSIP1, FSTL3, FTCD, FUCA1, FUZ, FZD1, FZD6, GABBR2, GABRA3, GABRA4, GAD2, GAGE2E, GALNT12, GCA, GCKR, GDPD2, GFER, GFPT1, GFRA1, GFRA4, GHRL, GINS2, GJC1, GLA, GLB1, GLP1R, GMPPA, GNA15, GNB2, GNRH1, GOLGA1, GOLGA5, GOLGA7, GPC4, GPHN, GPLD1, GPR26, GPX7, GRHL3, GRHPR, GRIP2, GRK4, GRM1, GSPT2, GSTM2, GUCY2C, GUSB, GYPC, H2AC7, H2BC11, H3C8, HAS3, HAUS6, HBA2, HCN4, HEBP2, HECTD3, HEXA, HGF, HK2, HLA-G, HMGN1, HOXC13, HP, HPR, HPS6, HRC, HRH3, HSPB3, HTR1D, ICOS, IFFO1, IFIT1, IFT172, IFT25, IGFALS, IGFBP1, IGFBP4, IHH, IL10RA, IL12B, IL12RB2, IL17RB, IL1RAPL1, IL2, IL21, IL22, IL2RA, IL6R, IMMT, IMP3, INS, IP6K1, IP6K2, IPCEF1, IQCB1, ISG20L2, ISL2, ITGA1, ITGAV, ITPR2, JAG2, JAM3, JMJD6, JOSD1, KALRN, KCNA1, KCNC2, KCNJ11, KCNJ9, KCNMB1, KCNQ1, KCNQ3, KCNS3, KCNV2, KIR2DL2, KISS1R, KLK7, KLRC1, KLRK1, KNTC1, KPTN, KRT13, KRT36, KRT5, KYAT3, LAD1, LALBA, LAMA3, LAMB2, LAMB3, LAPTM4A, LCAT, LDB2, LEPROTL1, LGMN, LGR4, LIFR, LMBR1L, LRCH4, LRP5, LRRC4C, LTB, LUM, LY86, MACF1, MADCAM1, MAGEA11, MAP2K3, MAPK15, MAPRE3, MAT2B, MC3R, MC4R, MCFD2, MCM2, MCRS1, MCTS1, MEP1B, METTL18, MFAP2, MICU1, MIEF1, MIF4GD, MIPEP, MMP10, MMP2, MMP3, MRAP, MRPS18B, MT-ND2, MT1H, MTCP1, MTHFD2, MTHFR, MTMR2, MTMR7, MTOR, MTUS1, MTX1, MUC7, MVP, MYO16, MYO1A, MYOT, MYOZ2, MZF1, NANOS1, NAT14, NCF2, NCLN, NCR2, NDFIP1, NDUFA2, NDUFA6, NDUFA9, NDUFS2, NDUFS6, NDUFS8, NEFL, NELFA, NET1, NFIL3, NGRN, NMBR, NME3, NMI, NMU, NOA1, NPB, NPC2, NPNT, NPPC, NPR1, NPTN, NPY1R, NRTN, NSF, NTSR1, NUDCD3, NUDT5, NUP160, ODC1, ODF2, OGA, OGG1, OLFM1, OLFM3, OSBPL5, OSTM1, OTOF, OTUD5, OTX2, OXA1L, OXT, PACS1, PAWR, PAX1, PC, PCDH17, PCDH7, PCDHB5, PDCD1LG2, PDE4A, PDK2, PDLIM1, PDZRN3, PEX11A, PEX12, PEX13, PEX6, PFDN4, PGF, PHKA2, PHPT1, PHYHIPL, PIGC, PIGK, PIK3R5, PIP5K1B, PKD2, PKN1, PLCD1, PLCL2, PLEKHA1, PLK2, PLN, PMP22, PMPCB, PNLIP, PNMA2, PNOC, POFUT2, POLE2, POLQ, POP7, PPL, PPP1R2, PPP1R3C, PPP3R1, PPP6C, PRG2, PRIM2, PRKACG, PRSS1, PRTN3, PRUNE2, PRX, PSAP, PSEN2, PTAFR, PTEN, PTGS1, PTH1R, PTH2R, PTPRB, PTPRG, PTPRO, PXK, PYCARD, PYGB, PYGO1, QDPR, RAB11B, RAB1A, RAB24, RAB33A, RAB35, RAB8A, RABGGTB, RAD51B, RAMP1, RAMP2, RASSF7, RBMS1, RBSN, RCAN2, RDH11, REEP6, RGR, RGS2, RGS20, RHAG, RHOBTB3, RIN2, RIN3, RLBP1, RNF122, RNF182, RNF183, RNGTT, RPL36AL, RPS28, RPS6KC1, RRAGA, RRM1, RSU1, RTN4R, RUNDC3B, RWDD1, RXFP1, RXFP2, S100A10, S100A13, S100A16, S100P, S1PR4, SCGB1A1, SCGB3A1, SCN1B, SCN3A, SCNN1A, SCP2, SCT, SECTM1, SELL, SEMG2, SERGEF, SFI1, SFTPD, SGCA, SGPL1, SGPP1, SGTB, SH3BGR, SIGLEC5, SIK2, SINHCAF, SIX5, SLC16A1, SLC17A1, SLC1A5, SLC22A1, SLC22A6, SLC24A1, SLC25A38, SLC25A6, SLC27A1, SLC30A3, SLC35E1, SLC7A5, SLC7A8, SLC9A3, SLIT2, SMC3, SMC4, SMO, SNX13, SOX30, SPA17, SPAG4, SPAST, SPINT2, SPOCK2, SPRY3, SRGAP3, SRGN, SRPX, SSR2, SSTR1, SSTR3, SSX4, ST14, STAR, STATH, STC2, STEAP3, STK36, STX2, SUCLA2, SUCLG2, SUFU, SUN1, SUV39H2, SV2B, SVBP, SYF2, SYN3, SYT14, SYT2, TACR2, TAP1, TAS1R1, TBL2, TCF21, TCL1A, TCP11, TEAD3, TEK, TENT4B, TEX9, TFB1M, TFIP11, TIMM17A, TIMP2, TJP3, TLN2, TM9SF2, TMED1, TMEM43, TMEM98, TMF1, TMOD1, TMX2, TNNI1, TNR, TOMM22, TOR1B, TP53RK, TPBG, TPD52L1, TPM3, TRAK1, TRAPPC3, TRAPPC4, TRIM51, TRIM54, TRIT1, TRO, TRPV1, TSEN34, TSKS, TSNAX, TSPOAP1, TST, TTC28, TTN, TULP2, TUSC2, UBA3, UBAP1, UCN, UGCG, UGT1A1, UNC5A, UPK1A, UPK3A, UPRT, UQCRB, UQCRQ, USO1, UTS2B, UVRAG, VAC14, VCAN, VPS13D, VPS18, VPS29, VPS36, VPS37B, VPS4B, WASHC4, WDR1, WDR4, WHR1, WNT4, WWC1, XK, XPNPEP1, YIPF4, YIPF6, ZBTB46, ZCCHC14, ZDHHC2, ZHX2, ZKSCAN7, ZKSCAN8, ZMYND19, ZNF106, ZNF226, ZNF227, ZNF23, ZNF273, ZNF277, ZNF282, ZNF337, ZNF410, ZNF593, ZNF622, ZNF675, ZNF768, ZNF91, ZYX

Column: msb0010-0774-sd22.xlsx-Clusters-Unnamed_3
Genes (504): ABCA3, ABCC8, ACAT1, ACO1, ACP1, ACP6, ACVR2A, ADAMTS1, ADD1, ADPRS, AFF3, AHSP, AK1, AK4, AKT3, ALG10B, AMIGO3, ANKRD6, AP3B1, AP4S1, APBA1, APLP1, APOD, APOM, APPBP2, AQP1, ARF3, ARFGEF1, ARFRP1, ARHGEF40, ARHGEF9, ARL6, ARMC6, ASIC3, ATG2B, ATM, ATP6V1E1, ATP7B, ATRNL1, ATXN7L1, AZGP1, BAHCC1, BAMBI, BAX, BECN1, BICRAL, BIN1, BOLA1, BTBD3, BTG2, C1D, C1R, C7, CAB39L, CABP1, CACNB4, CADM1, CALU, CCHCR1, CCKBR, CCL13, CCL25, CCL3L1, CCNG2, CD47, CD53, CD81, CDK11A, CDK5R2, CELSR1, CELSR3, CENPN, CEP76, CERS2, CERT1, CHRNE, CIAO2A, CLCF1, CLDN1, CLEC2L, CMTM3, CNIH4, CNR1, COG4, COL4A1, COL9A1, COMMD8, COPB1, COX6C, CPN1, CPT1A, CRCP, CRTC2, CRYBB2, CSTB, CTSE, CTU2, CUBN, CXADR, CXCL5, CXCL9, CYLC2, CYP2C9, CYTH4, DACT1, DAZAP1, DDN, DEFA1, DFFB, DHDDS, DNAJC14, DNM1L, DNM3, DOCK3, DPM3, DSC2, DSCAML1, DSTYK, DTX1, DUSP5, DVL1, DYDC1, EAPP, ECI1, EDARADD, EGLN2, EIF2B1, EIF2B5, EIF4E, EIF4ENIF1, EMC9, EPHA4, EPHA5, EXOC2, EXT2, FCHSD2, FEZF1, FGF1, FGFR3, FOLH1, FOXA3, FSCN1, FSHB, FSIP2, G2E3, GABRA6, GAK, GCDH, GINS3, GJA1, GJB6, GMCL2, GNB3, GNG2, GOLGA4, GOPC, GOSR1, GP1BA, GPRASP2, GPX1, GRHL2, GRIN3A, GTF3C5, GTPBP3, GYG1, H3C10, HAUS4, HBA1, HCN3, HELB, HEYL, HOXD1, HSPA12A, HSPA13, HSPA4L, HTR1A, HYOU1, ICAM5, IDH1, IFIT3, IFNA1, IFT140, IFT54, IFT80, IGFBP2, IGFBP6, IL22RA1, IL23A, IL25, IL36RN, IL3RA, IMP4, IMPA1, INSM2, IST1, ITGAV, ITGB6, ITPR3, IVL, JAKMIP1, JOSD2, KAZN, KCNA2, KCNE2, KCNG3, KCNH1, KCNJ3, KCNQ5, KCTD15, KIF3A, KIFBP, KIR2DL4, KLRC2, L1CAM, LAMB4, LAMC2, LANCL2, LBP, LENG8, LEP, LFNG, LHX4, LLGL2, LMTK1, LPAR2, LPGAT1, LRP8, LRRC23, LUC7L, MAP2K6, MAPK13, MAPK1IP1L, MAPKAPK5, MARK1, MATN1, MBL2, MC5R, MCM3, MEP1A, MID1IP1, MLF1, MMP13, MOG, MPDU1, MPP2, MRPL28, MRPS16, MRPS21, MT-ND4, MTCL1, MTMR8, MUC13, MUC4, MUC5B, MYL2, MYO5B, MYO7A, MYOZ3, N4BP1, NCF4, NCR1, NCS1, NDOR1, NDP, NDUFAF3, NDUFB11, NDUFB6, NEBL, NELFE, NEU1, NHERF4, NIP7, NME4, NMRK2, NMUR2, NNMT, NOL7, NOS1AP, NOTCH2, NPR2, NPW, NUCKS1, NUP133, NUP62CL, ODF2L, OLFM2, OSBP, OSM, P2RY1, PALS1, PAN3, PCDH9, PDCD7, PDE1A, PDK3, PDZD2, PEX14, PEX19, PEX26, PF4, PFKFB2, PGD, PHC1, PHETA1, PHKG1, PHRF1, PHYHIP, PI4K2A, PIGH, PIGR, PIGT, PIKFYVE, PIM2, PIN4, PIP5KL1, PKIG, PLA2G4C, PLEKHA2, PLP1, PMCH, PMM1, PMVK, PNO1, PODXL2, POLR2A, POLR2F, PPM1E, PPP1R13B, PPP1R37, PPP1R3A, PPP1R3D, PPP6R2, PRDX5, PREX1, PRKACA, PRKAG3, PRKAR2A, PRKCG, PRKG1, PROCR, PRRT2, PSRC1, PTCH2, PTP4A1, PTPRE, PVR, PYY, RAB11FIP3, RAB15, RAB1B, RAB3IP, RAD51D, RADIL, RAE1, RAMP3, RASGRF1, RASSF9, RCN1, REC8, REEP5, REG3A, RER1, RILPL2, RLN3, RNASE6, ROPN1, RPGRIP1, RPP30, RRM2, S100A4, S100Z, SAMM50, SCAND1, SCGB3A2, SCNN1B, SCRIB, SCTR, SDC1, SDF2, SEC11A, SELENOT, SERPINA3, SERPINB3, SFTPA1, SGCD, SH3GL1, SHANK1, SHBG, SIGMAR1, SIRPB1, SLC12A3, SLC18A1, SLC22A4, SLC25A33, SLC27A4, SLC39A14, SLC4A1, SLC4A3, SLC5A1, SLC7A7, SLC9A5, SMC2, SMTN, SPAG7, SPARC, SPARCL1, SPINK7, SPOCK3, SPP1, SPRR2D, SPRY1, SRR, SSBP3, SSNA1, SSTR2, ST3GAL2, STAMBP, STK35, STMN1, STRADA, STX18, STX7, STYXL1, SURF4, SUSD2, SVIL, SYBU, TACR1, TANGO6, TAP2, TAS1R3, TCL1B, TEAD2, TEKT4, TFB2M, TFPT, TIE1, TIMM44, TIMP1, TIMP3, TKTL2, TLX3, TMEM216, TMOD4, TNFAIP6, TNKS2, TNNI3, TNP1, TPD52L2, TRAK2, TRAPPC2L, TRDN, TRIB1, TRIP13, TROAP, TSEN2, TSPAN15, TSPAN6, TTC1, TUBB3, TUBG2, TUBGCP2, TWF2, TWSG1, TXNDC17, TYRP1, UBE2M, UGP2, UMOD, UNC13A, UPF1, USE1, USP22, USP30, USP43, VAV2, VCAM1, VEGFA, VPS16, VPS28, VPS37C, VPS37D, WASHC2C, WDR7, WIPI1, WNK1, WNT1, WNT3A, WTAP, XBP1, XPO6, YWHAE, ZCCHC7, ZFP36L1, ZFPL1, ZHX3, ZKSCAN5, ZNF230, ZNF331, ZNF334, ZNF521, ZNRF3, ZSCAN16, ZZEF1

Column: msb0010-0774-sd22.xlsx-Clusters-Unnamed_4
Genes (343): ACAA1, ACADM, ACLY, ACOT9, ACP5, ACTC1, ACVR2B, ADGRL1, ADH5, AFG3L2, ALDH1A3, ALDH3A1, ANGPT4, ANKEF1, ANKRD1, AP3B2, AP4E1, AQP5, ARF1, ARHGEF15, ARL4D, ARL6IP6, ARMC7, ATP1B3, ATP2B2, ATP5MF, ATP6V1G2, BABAM1, BCAN, BCL2, BRD3, C1S, C8B, CABP2, CADPS, CCDC137, CCDC14, CCDC7, CCL5, CCT6A, CD151, CDC42BPA, CDK16, CELF4, CENPH, CENPM, CEP250, CEP290, CFI, CHM, CHRNG, CKAP4, CKB, CLASP2, CLEC4G, CMYA5, CNOT10, CNOT12, CNOT6L, CNOT8, CNPY2, CNST, COG6, COX7A2L, CPNE7, CRHR1, CRYGC, CTPS2, CTSA, CTSB, CXCL11, CXCL12, CXCL13, CYCS, DBF4B, DCUN1D4, DENND2B, DEUP1, DLC1, DNAJC21, DPT, DSC3, DUSP14, DYNLT3, EBLN2, EGLN3, EIF4EBP2, EIPR1, ELAVL3, ELN, ELOC, EMCN, EPS15, ERC2, ERCC2, EXOC1, FAM110A, FARP2, FCGR3A, FERMT2, FGF2, FIS1, FRA10AC1, FRMD4A, FUBP3, FZD8, GABRB1, GABRB3, GALNT14, GCC2, GCHFR, GINS4, GIPC1, GJA3, GJB5, GLRX, GLUD1, GMFB, GMIP, GNG3, GP5, GPR135, GRIN3B, GRM5, GTF3C4, GYS1, HACL2, HAUS2, HCN1, HDDC3, HERC1, HEXD, HIGD1B, HOPX, HOXC8, HPGDS, HSPH1, IBTK, ICA1, IDH3B, IFITM1, IGFBP3, IL22RA2, IL23R, INO80, IRAG1, ITFG2, ITGB4, IVD, JPH3, KCNA3, KCNG2, KCNJ5, KLRC3, KRT1, LACRT, LATS2, LDHC, LHCGR, LILRB2, LLGL1, LLPH, LMTK2, LSM1, MAG, MAGI3, MARK3, MASP1, MATN2, MBOAT7, MCM4, MEGF8, MLANA, MLKL, MME, MOGS, MPND, MRC2, MRFAP1L1, MRPL13, MRPL4, MRPL40, MT-CO2, MTMR9, MVB12B, NBPF3, NCAPD3, NCR3, NDC80, NDUFS3, NECTIN2, NELFB, NHLRC1, NMD3, NOL8, NOTCH3, NPR3, NRAP, NSG2, NSMF, NUDT3, NUMB, NUP107, NUP42, OAZ3, OBSCN, PALLD, PAM16, PCYT1B, PDHX, PDK1, PECR, PEF1, PEX3, PEX5, PHC2, PHETA2, PHF23, PHKG2, PIGQ, PKIA, PLA2G15, PLAA, PLEKHA6, PLEKHF1, PLK1, PNMA8A, PNPLA2, POLE3, POLR2B, POLR2I, POMC, POR, PPFIBP1, PPP1CA, PPP6R1, PRAG1, PTGFR, PTK7, PTP4A2, PTPN14, PTPRCAP, QRICH2, RAB11FIP2, RAB14, RAB17, RAB3A, RAB6A, RAP1GAP2, RASD1, RBM22, RCC1L, RGMA, RINT1, ROPN1L, RPE, RPP38, RRAD, RSPO1, RSRC2, RTN3, RUBCN, RUFY2, RXFP4, RYR1, RYR2, SAA2, SARM1, SCAMP3, SCARB1, SCNN1G, SDC2, SEC22B, SEC24A, SEL1L3, SGCG, SGTA, SH3GL3, SIK1, SIPA1L1, SIRT4, SIVA1, SLC16A8, SLC25A11, SLC2A4, SLC4A8, SLC5A7, SLC6A1, SLN, SMG7, SNAPIN, SPACA3, SPATA2, SPRED2, SRM, SSTR4, STAG1, STARD9, STOML1, SYT11, SYTL1, TACR3, TACSTD2, TAOK1, TAOK2, TAPBP, TES, THAP3, THBS2, THUMPD3, TIMP4, TLCD3A, TMBIM4, TMEM11, TMEM147, TNIK, TNNT2, TNP2, TRMT112, TYSND1, UFL1, UGGT1, ULBP2, USP16, VAMP4, VEGFB, VIP, VIPR1, VPS33A, VPS4A, VRK3, WASHC1, WNK2, WWTR1, XRCC2, YME1L1, ZNF133, ZNF365, ZNF384, ZNF397, ZNF407, ZNF519, ZNF747

Column: msb0010-0774-sd22.xlsx-Clusters-Unnamed_5
Genes (246): AASDHPPT, ACADL, ACR, ACTB, ACVRL1, ADAM10, ADAM19, AGTPBP1, AMD1, AMPD2, ANKRD28, ANTKMT, AP1S1, APOL1, ARF6, ARHGEF5, ARL8B, ARMC8, ASB13, ATE1, ATG14, ATP2B4, ATP5PO, ATP6V1G1, BBS4, BCL2A1, BEX3, BLOC1S6, BOD1L1, BRD1, CABP5, CADM4, CCL7, CD226, CDH24, CDK5R1, CENPO, CEP63, CFAP263, CFAP36, CHGA, CHMP2A, CHMP5, CHRAC1, CHURC1, CIC, CIDEB, CLIC6, CLPTM1L, CNTNAP1, COG3, COLEC12, COX4I2, COX5A, CPAMD8, CPVL, CS, CYP17A1, DCX, DDO, DLL1, DNAJC19, DOK5, DPYSL4, DSG1, EDN1, EIF4G1, ELAVL4, ELOB, ELOVL1, ENAH, ENOX2, ERCC3, EXPH5, FBLN2, FILIP1, FOXS1, FZD10, GABRD, GATD1, GDAP1, GHITM, GJA8, GLIS2, GNG4, GNL3L, GNRHR, GOSR2, GPC3, GPR39, GPRC5C, GRM7, GRSF1, GTF3C3, HADH, HAUS7, HDX, HLA-DMB, HSBP1, HSD17B12, IER3IP1, IFITM2, IGFBP5, IGSF9, INHBE, INO80D, ITGA7, ITGAX, KCNN2, KCTD13, KIF20A, KIFC3, KLRD1, KSR1, LONRF2, LPIN2, LSM12, LTBP1, MAB21L1, MAGED4B, MAL2, MAPK8IP2, MARK4, MATN3, MBD5, MCM5, MED1, MGAT1, MGLL, MLLT1, MOB3B, MRPL51, MS4A7, MSX1, MVB12A, MXD4, MYLIP, MYO3A, MYPN, MYT1L, NAA38, NAGPA, NCAPH, NCF1, NCSTN, NDUFA10, NDUFS7, NEURL4, NRP1, NUBP1, NUP37, NXN, OR2L13, OTUD4, P4HA2, PARP1, PARVB, PCBP4, PCED1A, PCNX3, PDK4, PDXDC1, PDZK1IP1, PEMT, PEX16, PHLDB2, PIGN, PIGP, PIGS, PKD2L1, PLIN2, PLTP, PMPCA, POLR2C, POP4, PPFIA2, PPP1R9B, PRKD3, PRPF38A, PRUNE1, PTOV1, RAB11FIP5, RAB3B, RFK, RGS13, RHBDL2, RHOH, RMDN1, RPS6KA3, RPS6KB1, RRAGD, RTL8A, RYK, RYR3, S1PR1, SCIN, SFR1, SFTPC, SGO2, SLC4A1AP, SLC6A9, SMUG1, SP8, SPTSSA, SSBP4, SSTR5, SSX2IP, STK16, STK39, STX16, SYT13, SYT4, TBX1, TCF19, TCF25, TFF2, THBD, TMEM214, TNFAIP8, TNFRSF21, TOB2, TPD52L3, TREM1, TRPC1, TRPV6, TSEN15, UBE2K, UFC1, UGGT2, UMPS, USP17L2, USP44, USP53, VDAC2, VGLL1, WIF1, WTIP, YBEY, YWHAH, ZFP91, ZNF211, ZNF396, ZNF580, ZNF670, ZNF80, ZWINT

Column: msb0010-0774-sd22.xlsx-Clusters-Unnamed_6
Genes (187): ABCA13, ACO2, ACP2, ACTG1, ADAM12, ADCY8, ADORA2B, AFF1, AKAP10, AKAP7, ANKHD1, ANKRD23, ANXA5, ARL3, ARSB, ASAH1, ASCC2, ATP6V0D1, ATP6V1H, ATR, BCL2L1, BET1, BFSP1, BNC1, CARS1, CCDC17, CCDC92, CCL11, CD99, CDC42EP2, CENPU, CEP295, CFP, CHMP4A, CHMP6, CLEC4C, CNNM4, CNOT1, COG8, COPB2, CPB2, CTNNBIP1, DCAF7, DCHS1, DEGS1, DISC1, DNAJC1, DNAJC11, DSG2, DYNLRB1, DYSF, EAF2, ECSIT, EGFL6, EIF4G2, ELOA, ERCC5, ESYT2, ETV5, EWSR1, F11R, FBLIM1, FBN1, FOXN2, FSD1, FTSJ1, G6PD, GDE1, GDI2, GEMIN7, GLIS3, GNA11, GNG5, GOLT1B, GSK3B, HAUS3, HEXB, HLA-DOB, HPS1, KANK1, KCNIP3, KCNN3, KIAA1549, KIF22, KIR2DS2, KLF12, KRT77, LIMS2, LTBP3, MAGEB1, MATN4, MCM6, MESD, MINDY1, MIS18A, MOB1B, MRPL17, MRPL38, MRPL48, MRPL53, MRPL58, NAPG, NBEA, NCAPH2, NCKAP5, NDUFA7, NDUFB4, NECTIN3, NELFCD, NES, NFATC3, NFXL1, NRBF2, NSL1, NUP85, OSR1, PEX11G, PFKFB1, PHACTR1, PI3, PIP4P2, PLEKHA5, PLXNA3, PNISR, PNKD, PNMA6A, POLE4, POLR2D, POLR3F, PPFIA1, PPFIBP2, PPP1R7, PRKCA, PRKD2, PRNP, PYCR3, QRFPR, RAB25, RAB27B, RAB6B, RAPH1, RCAN3, ROCK2, RPP40, RPTN, RRAGC, RTN4, SCOC, SEC61A2, SIK3, SLC25A17, SMG1, SMS, SNAP25, SPRY2, SREBF1, STAG3, SULT1C2, TAC4, TADA2B, TBC1D8, TERF2, TESC, TIA1, TJP1, TLE2, TLE5, TMEM141, TNFRSF10C, TNNT3, TRPV5, TSEN54, UBE3A, UBP1, USP21, USP49, VEZT, VPS37A, WDR74, WDR89, WNT5B, YIPF5, ZBTB38, ZBTB9, ZNF440, ZNF839, ZSCAN1

Column: msb0010-0774-sd22.xlsx-Clusters-Unnamed_7
Genes (149): ACP3, ACTG2, ACTR5, ADRA1B, ADSL, AKAP5, AKAP6, ALAS1, ATP5F1C, BACH1, BCL2L2, BDNF, BEND5, BLOC1S4, BMP2, BPY2, CALD1, CALML5, CAMK2A, CASC3, CBS, CCL23, CD163, CDC42EP3, CDK5RAP1, CENPP, CEP162, CFHR4, CHMP3, CHP2, CHRM3, CHST1, CLDN8, CMIP, CNOT7, CNTROB, COA7, COPE, CUL5, DCXR, DDRGK1, DHRS4, DPPA4, DSG3, EIF5, EXOSC2, FABP5, FAM131A, FAM156A, FCN1, FKBP10, GALNT5, GMEB1, GNAI1, GNG7, GTF2H1, HAUS8, HDAC6, HM13, HSD17B4, HSPB1, IGF2R, ISOC2, ITGA3, KCNIP2, KCNN4, KCTD20, KEL, KIFC2, KNL1, KRT23, LETM1, LRFN1, LZTS3, MAP3K1, MAPK3, MAPK6, MASP2, MCM7, MED22, MEMO1, MEX3B, MIOS, MLLT3, MOB3A, MRPL10, NAXE, NBL1, NCAPG2, NDEL1, NEDD4, NELL1, NIN, NR0B1, NRP2, OPA1, PAPPA2, PARVA, PFKFB4, PIK3R4, PLAC8, PLG, POLD4, POLR2E, POLR2M, POLR3C, POP1, PPP1R16A, PRKAA1, PSMA8, PTPN2, RAB11FIP1, RASAL3, RASSF8, RCN2, RING1, RNF113A, RPH3AL, RTL5, RTN4IP1, SAAL1, SEH1L, SERINC3, SH3BP5L, SLC22A12, SLIRP, SNX3, SNX7, SPPL2A, STAG2, STX1A, STX8, SYTL5, TAGLN, TICAM2, TMCO1, TOR1AIP1, TRIM56, TRPC3, TTBK1, UNC45A, UTY, VPS25, WDR24, YARS2, YKT6, ZFP28, ZGPAT, ZNF266

Column: msb0010-0774-sd22.xlsx-Clusters-Unnamed_8
Genes (124): ACYP1, ADAR, ADRB2, ADSS2, AGGF1, AHR, ALB, ANKRD17, APH1A, APOBEC3G, ATXN7L2, BARD1, BARX1, BIK, BLOC1S5, BMP4, C1QTNF1, CABLES2, CAMK2B, CCDC136, CD82, CDH10, CDK5RAP3, CENPE, CFHR3, CHMP1B, CLDN6, CLTC, COL10A1, CYB5R2, DIXDC1, DSP, DUSP21, EIF3E, ERCC6L, FAR1, FERMT3, FGF7, FGFBP1, FKBP6, FZD5, GNAI2, GNG10, GPT2, GTF2H2, GTF3C6, HAUS1, HIBADH, IDH3G, ILKAP, INO80B, ITM2B, KDELR2, LPAR6, LRATD2, M6PR, MAF1, ME2, MGMT, MID1, MIP, MLLT6, MOB3C, MOK, MTCL2, MYO18A, MYO1F, MYOM2, NDUFA13, NDUFAF1, NELL2, OSGIN2, OTUD1, PASK, PDS5B, PNMA3, POLR2G, POP5, PPP6R3, PRKAA2, PRR5, PTPN7, RAB11FIP4, RAB32, RAB3D, RBM45, RBM4B, RDH13, REG1B, RNF2, RUBCNL, SCFD1, SDC4, SEC16B, SERPINF1, SERPINI2, SIRT2, SLC25A22, SLC33A2, SLC34A3, SLC39A6, SLC9A4, SOCS6, SPC25, STMN4, STX3, STX6, TADA2A, TBC1D3F, TLX1, TM9SF3, TMEM222, TNK1, TRIM14, TRPC4, UPF2, UQCRH, USP10, VENTX, ZBTB11, ZMPSTE24, ZNF251, ZNF784, ZNF787

Column: msb0010-0774-sd22.xlsx-Clusters-Unnamed_9
Genes (104): ACTR1B, ACTR8, ADCY3, ADORA3, ADRB3, AKT1, ALDH9A1, ALPP, AP1M2, ATAD1, ATOSA, BAG6, BARHL1, BLM, BMP6, BNIP1, CACNG4, CAST, CCDC88B, CCSER1, CD46, CDKN2B, CEP85L, CEP95, CFHR5, CNOT4, COL23A1, COL8A1, CPQ, CRB1, CRYBB1, CTBS, DHX34, DIS3L2, DLG1, DTNBP1, ENTREP1, FAM131B, FGF22, FLG, FZD7, GNAI3, GNG11, GNPTAB, GTF2H3, HPCAL4, HSPG2, IBA57, IGBP1, IPO9, KIAA0319, KIF7, KIRREL1, LIMK2, LNPK, LYPD6B, MARF1, MIS12, MON1A, MTIF2, MYBPC1, NDUFB1, NT5E, NUP43, PALM2AKAP2, PARD6A, PCSK6, PDCL, PLSCR3, POLR2H, PRKAB1, PRKG2, PSENEN, RAB4A, RIMS2, RPP25, RPTOR, SCML1, SEC22A, SFXN4, SIRT5, SLC45A1, STT3B, STX4, TH, TM9SF1, TMEM59, TONSL, TPPP, TRA, TRABD, TRIM63, TRMT1, TRPC5, TTBK2, UNC93B1, URB1, USP29, VTI1B, WAPL, WDR59, XRN1, ZCCHC12, ZNF71

Column: msb0010-0774-sd22.xlsx-Clusters-Unnamed_10
Genes (86): AASS, ADCY7, AFTPH, AHCY, AKAP14, AKR1B1, AMFR, ANKHD1-EIF4EBP3, ANKRD44, AR, ARHGAP11A, BLOC1S2, BMP7, BOK, BRCA2, CCDC88A, CD177, CD8B, CDKN2C, CHMP4C, COL8A2, CRYGS, DECR1, DENND5A, DKKL1, DLG2, DSN1, EHD1, EIF1, EXOSC4, FEM1B, GNAO1, GNGT1, GRK2, GTF2H4, IER3, IFNLR1, INO80C, ITGA2, JAM2, JUP, KCNIP1, KIAA1328, KIF6, LUZP1, MCC, MEAK7, MIA3, MIIP, MIMS1, MKLN1, MLST8, MMUT, MYO9B, NAA20, NDUFV1, ORC1, PARP16, PCSK1, PDC, PDIA5, PDS5A, PLAAT3, PLPP2, POLR2J, PRKAB2, PRKX, PTGDS, PTGFRN, RAB10, RAB5A, RHOQ, ROGDI, RPP21, SNRK, SSX2, STING1, STXBP1, TMEFF2, TRIM16, TRPC6, USP27X, VMA22, VPS26A, VTI1A, WDR75

Column: msb0010-0774-sd22.xlsx-Clusters-Unnamed_11
Genes (80): ADCY9, ADGRF3, AK2, ALKBH5, AMH, ANGPT2, ANKRD52, APBB3, ARHGEF17, ATXN7L3B, BET1L, BLOC1S3, BMPR1A, C1RL, CAPN1, CCDC24, CD70, CETN3, CHMP4B, CRY1, CSRNP1, CTDP1, DAD1, DCK, DCP1A, DCTN3, DES, DLG3, EID3, GDAP1L1, GJD3, GNAQ, GNGT2, GRK3, HOMER3, INO80E, KCNIP4, KLHL25, LAMB1, MICOS10, MNAT1, MOXD1, MYO1B, NCKAP5L, NIPBL, NRGN, NUF2, NUP58, ORC2, PABIR2, PARD3, PCCB, PCGF2, PHOX2A, PITRM1, PKP1, POLR2K, POU4F1, PPP2CA, PRKAG1, PRRG1, RNASEL, RPH3A, SEMA4G, SIPA1, SORT1, STXBP3, TBC1D14, THAP12, TMEM123, TMT1A, TOMM34, TSPAN4, UBQLN1, ULK4, VPS26C, VPS45, VPS52, WASF3, WWP2

Column: msb0010-0774-sd22.xlsx-Clusters-Unnamed_12
Genes (71): ABCE1, ACSBG1, ADD3, AEBP1, AMY1A, APAF1, ARHGAP20, ARNT, BMPR1B, CDC25C, CDC50A, CDCA7L, CDH9, CERS1, CKMT2, DALRD3, DCTD, DLG4, DNAJB12, DNM1, DPYSL3, FBXO30, FBXO41, FOXJ3, FUBP1, GNAZ, GNB5, HECW1, HOMER2, IGSF8, LAMC1, MAPKAP1, MCL1, MED14, MLLT10, MYC, NCDN, NOXA1, ORC4, OSBPL6, PARD6G, PBLD, PKP2, POLR2L, PPEF2, PPP1R15B, PPP2CB, QSOX1, RAB39B, RIMS1, SCD, SIPA1L3, SIRT3, SLC25A4, SNX20, SORL1, SPC24, SSU72, STIM1, STMN3, STX17, SUPV3L1, TMED10, TRIM65, UPF3B, USP54, USP7, VAMP1, ZER1, ZNF184, ZNF219

Column: msb0010-0774-sd22.xlsx-Clusters-Unnamed_13
Genes (69): ACMSD, ADGRA2, ADK, AFP, AIPL1, AMY1B, ANKS1A, ANXA1, ARHGEF18, BIRC2, BMAL1, BMPR2, BTG3, CARD14, CCDC141, CHEK1, CHORDC1, CPE, CPXM1, CXCR1, DCTN1, DMD, DNHD1, DNM2, EHBP1, ELL, EPB41L1, EPM2A, FBXO21, FNDC7, FOXN3, GRIPAP1, GTF2H5, H2BC15, HOMER1, LAPTM5, LRRC41, MRPL47, MRPS25, MTERF1, NAV3, NDUFA8, NID1, NOMO2, ORC5, PARD6B, PLPPR3, PMAIP1, PPEF1, PPP1R14C, PPP1R3E, PPP2R1A, PRR5L, RAB26, RAB31, RORC, SCN8A, SGK3, SKA1, SYCP3, SYT5, TCEAL7, TMCO6, TRIM27, TRIP4, UPF3A, USP1, USP11, VAMP2

Column: msb0010-0774-sd22.xlsx-Clusters-Unnamed_14
Genes (63): ABHD4, ACTL7A, AGT, AIF1, AMY1C, ANXA4, ASCL1, ATP5PD, BANK1, BIRC3, CCDC197, CDCA5, CEP57L1, CHRM2, CLK2, CNNM2, CNTRL, COASY, CRMP1, DMRT1, DNAAF10, DNAJB8, DRC9, DTNA, DYRK1A, ENG, EPHX2, EPN1, FAHD1, GNG13, GNPDA1, GPATCH8, HDHD3, HEXIM1, HIF3A, ISCU, KDM5D, LRRC4, MED21, MTNR1A, NAV1, NQO2, PABPC3, PAIP2, PHACTR3, PKP4, PPP2R1B, PRELP, PTGES2, RAB7A, RIMBP2, RNF4, RPS29, RPS4Y1, SRMS, SYTL2, TINF2, TMBIM6, TTYH3, ULK1, VAMP7, ZNF74, ZSWIM2

Column: msb0010-0774-sd22.xlsx-Clusters-Unnamed_15
Genes (62): AGK, AHSG, ALAD, AMY2A, ANXA6, ARHGEF16, ARMC10, ASCL2, ATP5MG, AURKC, CSTF2, DIAPH3, DTNB, EEA1, EHD3, ELL2, ENOPH1, FABP2, FKBP14, FKBP1A, FZD2, GART, GLIPR1L2, GNB4, GYG2, H2AC18, KLC3, KRT78, KRTAP3-2, LGSN, MED23, MKNK1, MTG2, NAV2, NID2, OPRD1, OR2H1, PKP3, PLK3, PPP2R2A, PPT1, PSKH1, PTPN5, PYCR2, PYROXD2, RAB40B, RGPD4, RICTOR, RNF5, SKA2, SUMF2, SYT1, TBCB, TCP10L, THOP1, TMEM168, TRPC7, TSPAN3, UXT, VDAC1, WDR83, XIAP

Column: msb0010-0774-sd22.xlsx-Clusters-Unnamed_16
Genes (54): ALDH1A1, ALK, ANXA7, AP1S2, AP3S1, ATPAF2, BIRC5, BRD4, CAMSAP3, CBX4, CCL2, CFDP1, CRIM1, DAP, DCP2, DDOST, DOC2A, DUSP6, EHD2, EIF3A, FAM234A, FBP1, FERMT1, FMOD, GFUS, GLS, GLUD2, GNAT3, HRK, KLHDC2, LAMA1, LGALSL, LOXL4, MAP3K6, MED17, MLPH, MRPS30, NOSTRIN, OPRM1, PCDHGA11, PPP2R2B, RETNLB, RNF6, RRP7A, SERPINC1, SLC1A4, SLC25A5, SPIRE1, URI1, WFDC5, WFIKKN1, ZBTB24, ZNF804A, ZNF827

Column: msb0010-0774-sd22.xlsx-Clusters-Unnamed_17
Genes (51): AFF4, ALDH3B1, ALKBH2, AMBP, ANXA11, ANXA2, AP1G2, APRT, ARHGAP21, ARL11, ATF1, BCL2L10, BMP2K, CNN2, DDX11, DEPDC1, DSEL, DVL2, DYNLT2B, EIF3B, EPN3, FNTA, GAMT, GMPS, GSDME, HTT, KIAA1191, LDHAL6B, LILRA3, MAPKAPK3, MED26, METAP2, MRPL3, PAK1IP1, PCDH20, POLR1C, POM121C, PPP1R18, PPP2R2C, PRLHR, PSAT1, PTGIR, SACK1F, SH3PXD2A, SIAH1, SRP9, SULT1A2, SYTL3, TMEM44, VAMP8, WSB1

Column: msb0010-0774-sd22.xlsx-Clusters-Unnamed_18
Genes (48): ACVR1C, ALDH3B2, ANK3, APBA2, APBB1, ARRDC1, ASB3, ATF3, ATP5IF1, BCL2L11, BICRA, CAMKV, COL15A1, COQ10A, DDAH1, DHX33, DNTT, DVL3, ECD, EIF3C, FAS, FASTKD2, FAT4, GCGR, GLYCTK, GMDS, GRIA1, HHATL, HIP1, KBTBD3, KCNAB1, MED27, PPP2R3A, RABEP1, RB1CC1, RGS4, SHROOM3, SLC1A6, SSRP1, STX11, SYTL4, THAP4, TPRN, TRDMT1, TRIP12, TXK, UBA6, ZNF592

Column: msb0010-0774-sd22.xlsx-Clusters-Unnamed_19
Genes (46): AIRE, AKR1B10, AMPD3, ANXA9, APBB2, APOH, ARAF, ARHGAP22, ATF4, BBC3, CD276, CDKL5, CHODL, CPD, CTDSP2, DUSP7, EIF2D, EIF3D, EYA1, GRIA2, GSS, HARS2, HLTF, HPCA, IGSF1, MAST3, MED7, MZB1, NCOA7, OGFRL1, PGM2, PPIL2, PPP1R3G, PTPA, RAB3C, RAB9A, RGS7, RIMS4, RPRD1B, SNAP23, TCEAL1, TNS4, TUBD1, UBAC2, WDR37, ZNF121

Column: msb0010-0774-sd22.xlsx-Clusters-Unnamed_20
Genes (44): AGFG2, ANKMY2, ANXA13, APOB, APOBEC1, ARHGDIA, ASB1, BRD9, CC2D1B, CERS3, CPM, CYRIB, DYRK3, ECH1, EEFSEC, EIF3F, ENDOG, ENTHD1, EYA2, FASLG, FBXO9, GALR3, GRIA3, HAGH, INHA, ITM2C, KIF3B, MANBAL, NAPA, PARS2, PGAP1, POLR3G, PPP2R5A, PTCD1, QKI, RAB37, RERE, RGS10, TPGS2, TSG101, TTPA, TUBB8, YAF2, ZFYVE1

Column: msb0010-0774-sd22.xlsx-Clusters-Unnamed_21
Genes (42): APOE, AQP3, ARRB1, ASB4, ASNS, ATRX, CISD2, CLINT1, CPOX, DNAJC28, EEF1A1, EIF3G, ELL3, ERAL1, ERCC1, FABP4, GFRAL, GRIA4, HLCS, INHBA, ITLN1, KCNAB2, KLB, MAGEA3, MCCC2, MED20, NFU1, NUDT2, PCGF3, POLR1G, POTEI, PPP2R5B, RBKS, RGS12, RHOT2, SCAPER, SLC6A5, SRRM4, SUCLG1, UBA1, WNT9B, ZNF394

Column: msb0010-0774-sd22.xlsx-Clusters-Unnamed_22
Genes (42): ACOT8, APOBEC4, APOC3, APP, AREG, ARMC1, ARRB2, ASPH, AVEN, BAIAP2L1, CDC7, CREBL2, DCBLD1, DYRK4, EAF1, EEF1G, EIF3H, ERCC4, FAT3, FHL3, GRID2, HMGB3, INHBB, KIF1A, MAP3K10, MARS2, MED24, MRPL46, OLIG1, PCMTD2, PDLIM2, PLIN3, POLR3A, PPP2R5C, RGPD6, RGS16, SCML2, SLC41A3, TBC1D15, UBE2D1, VAPB, ZDHHC3

Column: msb0010-0774-sd22.xlsx-Clusters-Unnamed_23
Genes (38): ACD, ADGRA3, AQP2, ATP2A3, BAG1, CDC37L1, CDC45, CTH, EIF3I, ERCC6, ERH, GABPB1, GPN1, GRIK1, HIF1AN, HMOX1, KLK3, LEPR, LYPLA2, MED12, MTMR4, NEUROD1, NLE1, NT5DC2, PFN4, PPP1R14A, PPP2R5D, RGS5, RHOA, SPEG, STIM2, SYNRG, TP53AIP1, TRUB2, UBE2D2, VAPA, ZFHX3, ZNF233

Column: msb0010-0774-sd22.xlsx-Clusters-Unnamed_24
Genes (37): AFAP1L2, ALDH16A1, ALDH7A1, AQP4, ARG2, ATIC, CEPT1, CYP51A1, DHX40, EBAG9, EIF3J, FANCA, FOXG1, FREM2, GFAP, GGA2, GRIK2, H2AC17, HNMT, MCAT, MED13, MGP, MNS1, MOAP1, NKX3-2, NUAK2, PLD1, PPP2R5E, PRR5-ARHGAP8, RGS19, RHOB, SCMH1, SLF2, UBE2D3, VAMP3, ZMYND8, ZYG11B

Column: msb0010-0774-sd22.xlsx-Clusters-Unnamed_25
Genes (37): ABI3BP, ACE2, AGRN, ARID3A, ASGR2, ASTN1, ATP1A1, BBS1, BCL2L14, BRSK1, CCND1, EIF4G3, FANCC, FTH1, GGA3, GOLGA2, GRIK3, H3C3, HDHD5, HOXA3, ITSN1, KCNAB3, MED6, METTL17, MTR, MYCBP2, NCR3LG1, POLR1A, PPP4C, RGS14, RHOC, SCRN2, SNAP29, SNX22, SPSB3, UBE2E1, UBLCP1

Column: msb0010-0774-sd22.xlsx-Clusters-Unnamed_26
Genes (37): ASL, ATG9A, ATP1A2, ATP2A2, BACE1, BCL3, CCDC43, CDK10, EIF1AX, FANCD2, FNIP1, GBP2, GPBP1L1, GPSM2, GRIK5, GRN, HIGD1A, IL1RN, INTS7, KLHDC3, LITAF, MED16, MGA, MRPS28, NEK10, NOMO3, PHACTR4, PZP, RND3, SCAMP1, SH3GL2, SPNS1, STRN, TNFRSF17, UBE2E2, USP3, ZNF703

Column: msb0010-0774-sd22.xlsx-Clusters-Unnamed_27
Genes (37): ACAD9, ASB6, ATP1A3, ATP5F1A, BACE2, BCL6, BID, BMF, CECR2, CERS6, CRSP5, DDIT4L, E2F8, EIF1B, ELAVL1, FANCE, GDF9, GET3, GRIN2A, H3C7, HHEX, ITGB5, LRRC25, MRPL19, NEXN, NGB, RBM12B, RHOG, RPAP1, RTL6, RYBP, SCAMP2, SNX1, TCP1, TYMS, UBE2G2, ZNF671

Column: msb0010-0774-sd22.xlsx-Clusters-Unnamed_28
Genes (35): ARHGAP1, ASB8, ATP1A4, ATP1B1, BCAP31, BCL7A, BLMH, CA11, CBX6, DYNC2I2, EIF3M, FANCB, FGD1, GPD1, GRIN2B, HOXA1, INTS1, JADE3, LDHB, METTL13, METTL23, MRPL18, NECAP1, NTNG2, NUDCD2, OPALIN, PRDX2, RIC8A, SLC23A2, SNX2, UBE2H, WFDC11, ZC3H13, ZC3HAV1L, ZNF33B

Column: msb0010-0774-sd22.xlsx-Clusters-Unnamed_29
Genes (34): ARHGAP5, ASB9, ATP4A, ATP5F1B, BLVRA, BNIPL, CAMK2G, CBX7, CCT3, CDK19, DNALI1, EIF3K, FANCF, FOXC1, GGA1, GPSM3, GRIN2C, GSTM4, HOXB6, LACTB, MDH1, MRPL15, MYO5C, PAXBP1, PRDM1, REM2, SELENOI, SGK2, SMCR8, STAP1, TGFB1, TLK1, UBE2L3, UNC13B

Column: msb0010-0774-sd22.xlsx-Clusters-Unnamed_30
Genes (35): APOBEC3F, ARHGDIB, ASB12, ATP5F1E, ATP5MC1, AUTS2, BEST1, C1QBP, CASP1, CLTCL1, EIF3L, FANCG, FLCN, FOXL2, GRIN2D, HLA-DQA1, HOXB9, HTATIP2, INTS6, KDSR, MED13L, MEX3D, MRPL22, MT1X, OSBPL11, PTPMT1, RABGEF1, RGS18, SCGN, SCLT1, SLC38A3, SULF2, TGFB2, UBE2N, ZNF383

Column: msb0010-0774-sd22.xlsx-Clusters-Unnamed_31
Genes (34): AAGAB, ARHGDIG, ATP5ME, ATP6V1A, BLID, BRCA1, CAMK1G, CASP2, CEP170B, CKMT1A, CPLX2, DBF4, DHFR2, DNAJC2, DOCK11, F8A1, FBXL16, FEN1, FMNL1, GRM3, HPCAL1, HSPE1, HUNK, IFI6, MT3, N4BP3, POLR1D, RAVER1, SLC22A24, STOML2, TGFB3, UBE2V1, ZNF136, ZNF585B
